Source: Rummagene, which extracts columns of genes from supplementary tables. Genes are given as human symbols even where the study used another organism, and not in the table's order.

Genes (40): ABCC3 ADAMTS9 CABP1 CAMK2A CCDC85A CCDC9B CD44 CENPF COL4A1 CREG2 DLGAP3 GABRB3 GRIN1 GRM5 H2AC12 H2AC13 H2BC9 H3C14 H3C7 H3C8 HCN1 LRFN5 LRRC7 MMP14 MRC2 NEFL NEFM NRGN PLCB3 PLCH2 POLA1 PTGFRN RYR2 SBNO2 SLC12A5 SNCG SV2B TENM2 TNC TOP2A
Column: 41598_2021_88615_MOESM1_ESM.docx-1-Gene
Caption: To determine whether miR-**1**  Supplementary Information

Paper: PMC8080729
